Paper: PMC1083414
Gene lists read by software from the paper's tables and supplementary files (Rummagene). Names were converted to human gene symbols, whatever the organism studied; row order is not kept.

Column: 1471-2164-6-40-S8.xls-Sheet1-Additional_file_8_Coverage_of_Known_Human_Diseas_Genes_at_Distinct_Retina_Enriched_Grades; 1471-2164-6-40-S2.doc-0-Name
Caption: list of known human retina disease genes and the subtraction information are shown in **additional data file 8**  Additional File 8Known human retina disease gene list used in this study  Click here for file
Genes (59): GNAT1, PROM1, PDE6B, NDP, ELOVL4, NYX, ALMS1, WFS1, RPGRIP1, OPA1, OPN1SW, RS1, CNGA3, PRPF8, GNAT2, GUCA1A, PGK1, FSCN2, TIMP3, RPE65, MYO7A, OPA3, CNGB3, OPN1MW, EFEMP1, TTPA, DMD, BBS4, RB1, ABCA4, CNGA1, GUCY2D, RDH5, BBS2, OAT, CLRN1, SAG, GRK1, CACNA1F, JAG1, CHM, NR2E3, RP2, TIMM8A, PCDH15, RLBP1, CLN3, CNGB1, PRPF31, PDE6G, RGR, UNC119, ROM1, PHYH, LRAT, PDE6A, RP1, PEX1, OPN1LW

Column: 1471-2164-6-40-S2.doc-1-Name
Caption: We used a series of computational steps (Fig. 1, Additional data file 1 and **2**)  Additional File 2Methods for in silico specification of RTCs  Click here for file
Genes (38): OPN1LW, ELOVL4, CNGB1, FSCN2, RS1, PROM1, CNGA3, SAG, ABCA4, ROM1, PCDH15, NR2E3, GNAT1, CNGA1, OPN1MW, GRK1, RP2, RPGRIP1, OPN1SW, PDE6G, RP1, CHM, CNGB3, RLBP1, BBS2, RGR, MYO7A, PDE6A, UNC119, GUCY2D, RDH5, CACNA1F, PEX1, JAG1, GUCA1A, PDE6B, GNAT2, RPE65

Column: 1471-2164-6-40-S9.xls-Sheet1-Additional_file_9_Candidate_Genes_for_Human_Retina_Diseases_Loci; 1471-2164-6-40-S9.xls-Sheet2-Disease
Caption: with the human genome, this RTC pool covers about 80% of known-photoreceptor related genes (2**9**)  Additional File 9Recommended gene candidates for human retina disease loci  Click here for file
Genes (16): CERKL, LCA5, FAM161A, CA4, IMPDH1, SPATA7, OFD1, TEAD1, PROM1, CNOT9, CYP4V2, GUCY2D, EYS, ADAM9, FLVCR1, HMCN1
